Paper: PMC7843414
Gene lists read by software from the paper's tables and supplementary files (Rummagene). Names were converted to human gene symbols, whatever the organism studied; row order is not kept.

Column: Table_2.docx-0-GENE
Caption: was performed according to an in-house developed pipeline, on a selected genes panel ( **Table S2**)  Gene panel analysed by NGS  Click here for additional data file
Genes (55): ADA AIRE BCL10 BCL6 CARD11 CASP10 CASP8 CD27 CD70 CORO1A CTLA4 CTPS1 CTPS2 CXCR4 DOCK2 DOCK8 FAS FASLG FCGR3A FOXP3 GATA2 IL10 IL10RA IL10RB IL2RA ITCH JAK2 JAK3 KLHDC8B LRBA MAGT1 MALT1 MCM4 NFKBIA NLRC4 ORAI1 PGM3 PIK3CD PIK3R1 PIK3R5 PLCG2 PRKCD RAG1 RAG2 RASGRP1 STAT1 STAT3 STAT4 STAT5A STAT5B STIM1 STK4 TET2 WAS ZAP70
